Paper: PMC7212295 (part 3 of 11)
Source: Rummagene, which extracts columns of genes from supplementary tables. Genes are given as human symbols even where the study used another organism, and not in the table's order.

Column: 9426204.f12.xlsx-A_Biological_Process-Unnamed_10
Caption: Supplementary Table 3: sequences of primers used for RT-qPCR  Click here for additional data file
Genes (687): RPL9, PTPN2, BMP2K, HEYL, CCNT1, HOMER2, LARP4, CHMP2B, TNFSF4, CAPN7, ALOX15, RAPGEF2, SPTSSA, ABTB2, RAB10, CYP8B1, TEX30, ACO1, NRAS, HLA-A, USP6, SLC4A7, HSPA2, RGMB, CLCN3, HORMAD1, BTRC, TRIM5, EXT2, KIF5C, ATP10D, SPIC, CNOT6, LIN7C, SLC41A1, TBC1D30, DCP2, NR5A2, GSKIP, TOR1AIP2, AQP2, DNAJB9, RNF152, OAZ1, NME1, SLC8A1, AKR1C4, AKAP6, ATP11B, ZDHHC20, CALM1, HPN, CADM1, RBL1, MADCAM1, HDAC8, PLA2G4D, EGFR, ACSM2B, NEDD4L, TRIM32, SLC1A1, SIX1, AP1AR, LSM11, ESR1, CNTN4, RUNX1, NIPBL, CD9, AAK1, RAB22A, KIF11, WBP11, RAB39B, B3GALT6, PCDHB3, NUCKS1, TWIST1, CSTF2T, TPPP, ALDH5A1, ATRX, NR1D2, BLOC1S2, TOPBP1, AMOTL1, FAS, KIAA1586, MAPK13, LRRC4, CXCL5, ZBTB1, F2R, G3BP2, ATP5MC1, APPL1, ROBO1, CYP4F12, PLXNA3, TIRAP, PPIA, PEX26, OTUD7B, IRAK3, PPP6R3, GNAI1, RPS6KA3, FPR2, SNAI1, ACKR3, TNPO1, VPS37B, LRP6, AZIN1, CLDN1, LRRD1, DCLK1, PAIP2B, CTNND1, CTSS, RND3, SLC16A14, SLC30A5, MSTO1, SART3, DLL1, TARDBP, CBL, TET2, SSH2, WNT16, IKZF1, KRIT1, NPY1R, CDH18, RAB5A, CYP1B1, ZDHHC2, EPB41L5, RPL35A, PTPRG, DNA2, GNS, SRSF1, GRHL2, GTF2H5, SYNPO2, SOX1, GABRA3, NOX1, SMARCAD1, FRS2, SFRP2, LGR4, SPPL2A, MCU, TGFBR2, TJP1, ATP2B2, MYO9A, NLN, COX20, ITLN1, MED4, MFF, CHRDL1, AGPAT4, MAPK1, PROX1, STAM, CPEB2, PUM2, PHACTR4, PTGS1, CDC42BPB, PAICS, GPM6B, PRKD1, AEBP2, P2RX7, FGG, MRPL34, SEMA3E, NALCN, NEK1, TRHDE, SOX6, CDH8, FYCO1, STS, KCNJ2, PRDM10, PTGS2, UGGT2, SCN1A, INPP5A, MYD88, CHD1, CAMK4, ORC2, CHM, NR3C1, CCNC, SLC38A9, GPC5, MICAL2, SLC38A4, GCG, GJA1, BMP5, HS2ST1, F2, RHOBTB3, FBXO45, NFS1, ALDH1A2, HLA-DPB1, C5AR1, TRMT61B, SORL1, FLRT3, GPC4, ELK3, MET, FOXO1, IFNG, GNL3L, CTNNAL1, HIF1A, HMGB1, HIF1AN, GSPT1, IL16, VCL, RPS6KA6, FGF2, ANO6, ASXL2, ZIC1, PPM1E, FGF13, N4BP1, PIK3CB, PRCP, GDF5, IRF8, LRRC4C, LIG3, VANGL1, ANP32E, DOCK8, CDC50A, HIPK3, GCLM, SULF2, CALM3, THBS4, ZFP36, RAI2, CEP43, GXYLT2, DISC1, TOR1AIP1, ARSB, VTI1B, TMED3, DKK3, TRIM44, DLC1, HMGN5, GNAQ, PKD2, TENT4A, FIGNL1, POLK, NUP93, UBASH3B, GAB1, TAB1, EIF4E, NEXN, NUP37, BICD2, PIGP, HSP90B1, BICD1, CLSTN2, CD180, SLCO1A2, UGGT1, UBE2K, CACNB2, HYCC1, MRPS14, TXNDC12, IWS1, CACYBP, FZD5, MAP2K6, NUP43, HTR2C, RUNX2, PHF23, TLR6, CCN2, DNAJC10, GRHL1, ZFP36L2, CRHBP, TM7SF3, AIDA, RIPK1, TRIM11, BIRC5, SLC5A1, RASEF, RORB, JUNB, TRPC1, PPM1L, SLC25A12, MAPK9, ANAPC1, PAG1, ENPP1, LRRC66, POLR2F, HIPK1, AHR, DSTYK, SPRTN, RAB33B, REL, FRZB, ELOVL2, UBE3A, DONSON, WNK3, EPHX2, C2CD4A, GCNT1, DAND5, STAMBP, UBE2V2, CCSAP, HHIP, SERINC1, LMOD2, PPIC, PPM1A, AGO1, MRPS30, SGCD, GNAI3, GJC1, NUP35, NRXN1, ABCA6, TRH, IKZF2, CCN1, HMGA2, UBD, SOD2, GPC6, PRDX3, PIAS1, FPR3, HNRNPR, PHF8, SHROOM4, DNAAF11, SNX25, VDAC2, TNIK, DUSP19, TAF1A, NUF2, CCR7, UHMK1, TNK1, BACH1, YBX3, STK10, CMTR2, ATXN1, MRPS21, EPHB3, BMP4, MRPL17, SUPT4H1, ATOX1, IL7R, UBE2E2, MFN2, INPP1, BMPR1A, SLITRK1, THBS2, PEX2, UBE2A, INTS2, MBNL3, ADO, ZNF675, SH3RF1, SSH1, PHIP, ZNF488, ATP1A2, STX7, ABCC9, LRRC8B, MTMR9, RHOH, LTBP2, POLR3G, LMAN1, CD46, TRIM27, NRCAM, RFFL, IER5, CPE, RASAL2, ARHGAP12, SIK1, ARHGEF5, STXBP5, LPCAT1, NKAP, SNX18, NR4A2, GATC, HNRNPA1, OMA1, POLR3D, TEK, SRPK1, FOXO3, SPTY2D1, MGLL, MEMO1, FLRT2, PSEN1, RPL28, DHX33, NDUFAB1, LIG4, ACTN1, MDM4, TPR, SYNCRIP, TRA2B, RPL7, IDE, SLC36A4, TUBGCP4, PDZD8, SLC7A14, SHANK2, SCAMP1, TFDP2, ZNF35, PCLO, FAIM2, SLC16A7, EIF2AK2, PCDH11X, TBX18, SCUBE1, PPARGC1A, EPM2AIP1, TSHR, PTPN22, NOX5, PAX6, ATP2A2, AP2B1, ANG, PVR, BIRC2, GCNT2, ATP8A1, TRDMT1, VEZF1, SERPINB5, TSC1, PDZRN3, MALSU1, RAB6A, SLC2A3, ASH2L, PIEZO2, GABRA4, TBC1D9, SLU7, MAML2, SCN2A, LPAR1, LOXL2, ANXA11, BBS7, PRSS21, DAP, PXK, RAB3GAP2, HCN1, LDLRAD4, CYP39A1, EPHB1, ULK1, SRGAP2, PFN2, TBC1D5, ADAM17, RORA, TAB3, DYNLL2, AICDA, PPM1F, AGTR2, CLU, NF1, ERBB3, ULK2, PABPC1, SAMD4A, LTF, NEDD1, SLC26A9, RBBP8, SLC39A14, UBE2D1, H2BC9, TEAD2, ZNF326, KAT6A, PHKB, TNRC6B, FBN1, CD44, SOX11, RAE1, RAD9B, OSM, INSR, TRIM35, ASAH2, VTCN1, SNRPD3, PDGFB, MYLK4, MMGT1, BDNF, METTL14, SNRPE, HOXC10, FARSB, DICER1, YY1, NUP62CL, SLC38A2, GMPS, GRIN2B, FOXP1, STK24, MAP3K7CL, ELK1, STEAP2, FGF12, IL23A, KAT2B, PRKACB, OPTN, KCTD6, UBE2N, ZNF236, UBE3B, B2M, INTS7, ASB11, ITGAV, ANK3, PHLDB2, DCTN2, PIK3CG, NFAM1, MAGOHB, FGF10, PIK3C2A, TLR3, SYT16, CD36, RYK, NMUR2, MAPK14, TRAF6, IRAK4, RTF1, NUGGC, INHBA, TRPS1, SIRT5, CPEB3, SLC9C2, TP63, HAVCR2, GLI3, NUDT4, PRICKLE2, TAOK1, CPNE3, GLS, CLASP2, SIX4, IL24, GLRX2, PRLR, SDC2, BNIP3, GRSF1, NAIF1, MYLK, UTP25, AFF3, KIF3A, TNFAIP3, SLC11A2, LLGL1, CXCL13, POLR2D, WDR75, KIF14, UBP1, IFIT1, SNX2, ING5, STON2, C8A, KLHL11, AGR2, B3GALT5, NFATC2IP, CD47, FLVCR1, PBLD, CNKSR3, DGKB, ELOVL6, HAUS2, BRCA1, HAUS3, DPYSL3, GCLC, TARBP2, TBC1D23, H2BC21, SNRPD1, OPHN1, HAP1, PREX2, SLC20A2, TET1, KERA, ITGB3, TFCP2L1, TBK1, DYNC2LI1, GPATCH2, CXCR4, MTSS1, RPL37A, ERLIN2, KLK3, ACVR2A, TFDP1, TRIM24, MBL2, PLD1, IFIT2, RBM22, ARPP19, SIPA1L1, NLGN2, ATP2C1

Column: 9426204.f12.xlsx-A_Biological_Process-Unnamed_11
Caption: Supplementary Table 3: sequences of primers used for RT-qPCR  Click here for additional data file
Genes (603): UBE2E2, SLC8A1, GABRR2, MET, RAB6A, GRIN2A, MLLT3, RAD54B, GSPT1, ACVR1C, RPS6KA5, CXCL13, DNER, ABTB2, CHRDL1, SORL1, ATP2A2, RPL3L, NALCN, MGLL, TFDP1, IFIT2, HYCC1, ZNF304, CHEK1, PGM2L1, GPC6, PSMC4, WNT16, TBC1D9, SLC38A2, HNRNPR, SNRPD3, CRHBP, ENPP1, FOXP1, FLVCR1, TP53BP2, ERBB3, ABCG2, AICDA, SIX1, CNTN1, PRKG1, ATP2B1, RAB2A, H2BC21, RPL28, SENP6, PFN2, MTR, VPS53, KCNJ3, TTC21B, BIRC3, NRARP, SLC25A12, STX2, SLITRK3, SYNCRIP, SGMS2, KCTD6, JUNB, DLL1, EPHX2, BDNF, PIK3C2A, CRYZ, CREB1, PAFAH1B1, MRPL17, SLC38A4, SLC6A1, HOXA5, BIRC2, F2, KIF5B, FAS, PAQR3, OPN5, HIGD1A, ATOX1, PAX6, ST3GAL6, PRICKLE2, METTL21A, FOXO1, MBIP, RAB3IP, THOC2, DACT1, BRD7, SEMA4F, SERINC1, PI4K2A, GOSR1, H2BC9, IRS4, GRID1, ATP11B, RPL9, WDR75, SAV1, LIG4, HS6ST2, RPL7, TNRC6B, WIPI2, ELOVL6, FBN1, KIF14, ATP5F1A, CXCL10, GLIPR2, FOXL1, ERCC6, GCNT2, ANXA11, TMCO1, BMP5, PLSCR1, TNFAIP3, TRIM32, CDON, KPNB1, PHOX2B, HTR2C, SAMSN1, SHANK2, THBS4, ANLN, DUOX2, LIG3, CBR4, TMED2, SSH1, SSX2IP, ORC6, ST8SIA2, IRF4, IFNG, FGF10, RAB39A, DOP1A, MAPK1, HLA-DPB1, TM7SF3, EID2, PPARGC1A, DCTN4, DHX36, DICER1, CDC42BPA, KCNMB2, TNRC6C, DSTN, GCLC, FNBP1L, PEX2, C8A, AK4, LPIN1, LRRC4, GLI3, STEAP2, OAZ1, CLPX, IRF6, DEPTOR, ALKBH7, TLR3, ATP2C1, PRDM5, CENPF, EXPH5, DLC1, PREX2, ARHGAP23, FLRT3, MTDH, HNRNPA1, MSL3, EVA1A, PRLR, TP63, UBE2N, WASF2, RBM22, MRPS21, RHOH, MBNL3, TTF2, SPRY1, MAP3K9, RBBP4, GDF5, RND2, RREB1, PHIP, TRIM59, SLC16A10, ASPN, MAPK14, TMED3, LRP6, CXCR4, MAP3K5, EPHB3, PLAGL1, NUP35, CCR7, TBK1, YY1, ZFP36, RORA, EGFR, AAK1, LTBP2, HEBP2, SNRPD1, PTPRG, DUSP28, MT-ATP8, TUBGCP4, SMAGP, DAND5, DKK3, DSTYK, PCDHB15, FGF13, HIF1A, ELK1, ABCB11, TNIK, PTBP3, NR3C1, PHACTR2, ANGPTL3, NUDT21, FGF2, RTN4IP1, PPIA, TEK, ITGAM, RCHY1, PTPN22, HAP1, ELK3, STAMBP, TRIM22, RNF2, CPEB3, SCUBE1, TPR, NFATC2, CHD2, OPHN1, GART, CBL, TAOK3, KAT2B, RAB40A, CDO1, SRGAP2, PPM1A, ZFP36L2, GPC4, NAP1L1, STK24, NUP93, GABRA4, POLR2F, MTMR9, CLASP2, ARRDC3, TIMP2, EIF2AK2, ESCO2, TLR8, BLOC1S2, RIPK1, GRHL2, UBE2G2, RPL35A, CALM1, IMPACT, B4GALT6, GRIN2B, ALKBH8, PARVA, IDE, AGBL4, PUM2, POLR2D, B2M, BMPR1A, ESR1, METAP1, NUP43, POLR3D, RAB33B, ASPRV1, RAB22A, PLN, CCSAP, PPBP, CEP120, SSH2, ZDHHC5, MAP3K7, MYC, VCL, RPA1, ALDH1A3, ATP10A, NCBP2, BMPER, SLC5A1, MAPK13, MPV17L2, CCL4L1, TAF1B, CLU, PKD2, TAOK1, ZNF675, LLGL1, KIAA1586, NRAS, TRH, CHN1, RNF111, OSM, DCTN2, AKAP6, LTF, SLC26A9, GCG, SMARCAD1, TRIM24, RAB27B, CUL4A, PPP1R12B, HMGB1, HLA-A, ABCC9, TAB3, HSP90B1, MCU, SLC7A14, DNA2, RPS24, RAB10, HSPA2, CCN2, SPATA6, SH3RF1, ITLN1, SSTR2, RNPC3, POLR3F, MYD88, PTGS2, TRPS1, RUFY2, RUNX1, ITGB3, AGR2, TRERF1, NEDD4L, SFRP2, FPR2, PIK3C3, ZDHHC21, PIK3CG, NUCKS1, INPP5A, SRSF10, FGF9, CASP10, SPTY2D1, CLDN1, METTL14, RRP8, GRSF1, B3GALT6, KLHL24, SLC9B2, UGGT1, PSMD1, TRIM27, ZNF35, ZNF366, MYLK, FKTN, GHSR, PAIP2B, GRM1, ALKBH1, ZBTB1, ARHGEF5, GJC1, F2R, CCNC, PDZD11, AGPAT4, UCHL3, KERA, ZDHHC2, SUMO3, SYT9, CDH7, ITGB8, FPR3, GNAI3, PIAS2, PPM1F, ZNF148, YBX3, SRSF12, HOXA9, CYB5R4, CYP1B1, CSN1S1, MAPK9, ACKR3, GTF2F2, ROBO1, ATP1A2, SLC30A5, INSR, LRPPRC, ALKBH4, AKT3, PROX1, ADH6, ASH2L, RORB, SLFN11, SCN3A, PPIP5K2, BACH1, GOLGA6D, ZSWIM6, PPP1CB, TSC1, TWIST1, NF1, HNMT, BMP4, CNOT7, PDGFB, CLSTN1, EXT2, INHBA, WDR35, EIF4E, COBL, TBC1D30, SRSF5, FER, TAS2R13, TNRC6A, SMU1, SULF2, SOCS4, DCLK1, ASAP2, TRDN, GPATCH2, MBL2, PKHD1, ELOVL2, CD36, HAVCR2, P2RX7, KCNJ2, ERLIN2, ZNF423, IER5, PRDX3, PTPN2, CCN1, ACO1, IFNAR1, TGFBR2, BICD1, SNX6, RGS2, NRXN1, AKAP13, TMCC1, HMBOX1, UBE2D1, SSR1, CTSS, ACTN1, IFT74, NKAP, MYO3B, TIRAP, WDFY2, DPYSL3, PLAUR, PLA2R1, MYLK4, MYO18A, PHACTR4, YWHAZ, MCTP1, NUP37, BRCA1, SOD2, BTRC, RPS6KA3, RAB23, MRPL48, ANK3, MADCAM1, SNX27, GNAS, PRND, UBE2A, FOXO3, NIPBL, CD9, FIGNL1, LNPEP, TMEM165, N4BP1, CAMKK2, NEDD9, PCBP3, LOXL2, MYO9A, FAM110C, DCP2, NDUFS1, CYP2C19, RAP1GDS1, BCL2, PRPF40A, ALG10B, PIK3CB, HMGN5, GNAQ, HAUS2, RPS6KA6, MFF, SOX11, LRP1B, GPCPD1, CD58, BICD2, UGGT2, TRMT61B, IPMK, NUDT4, MDH1B, NFS1, CTH, CERS6, ACER3, ING5, HMGA2, RAE1, ATP2B2, NR1D2, GXYLT1, HECA, IPO7, ROS1, RAB5A, LPXN, FGG, ARPP19, SNX2, ULK1, SLC10A2, PBLD, NOX1, ZMYM4, STXBP5L, RFFL, NR4A1, SSU72, NPAP1, SLC12A1, WARS2, CORO1C, GNAI1, BAG4, AKR1C4, TSPAN14, MYOZ2, UBE3A, IRAK4, TRPC1, CD44, TAX1BP1, RPRD2, ACVR2A, TEAD1

Column: 9426204.f12.xlsx-A_Biological_Process-Unnamed_12
Caption: Supplementary Table 3: sequences of primers used for RT-qPCR  Click here for additional data file
Genes (559): UBE2G2, FGG, FOXO1, RAB37, RNF2, FGF10, HYCC1, AP2B1, BCL2L11, OTUD1, HNRNPA0, MYH10, SLA, MAPK9, MEMO1, SPRY3, ZFP36L2, PCYOX1, HNRNPA1, TET1, ZNF148, SYT16, TMED3, SLC30A5, CBL, PDE12, TIMP2, RAB5A, ZFP36, CHRDL1, GABRA3, PKHD1, PHIP, TXNL4A, TSHR, PHOX2B, PRKD1, FRMD6, IMPACT, TNIK, TLR8, PDGFB, OSM, SPTY2D1, IL1RAPL1, PIK3CB, SLC7A14, KCNJ3, SLAIN2, CCR7, KIF3A, HSP90B1, AKT3, RPS6KA3, RCOR1, WDR75, GTF2F2, METAP1, BDH2, TWIST1, PPP1CB, FPR3, YBX3, PPM1A, RNF44, TBC1D30, TEAD2, GAGE1, BAMBI, MAP3K7, PDHB, SLC25A4, RRP8, ZNF207, BACH1, RHOH, AKAP13, CLSTN2, FPR2, SPRTN, PSMD1, TLR6, ALKBH8, MRPL17, ANG, DAZ3, PPP1R12B, HECA, BIRC2, DPYSL3, FZD5, CCN1, ZNF609, PSEN1, PTGS2, FGF12, SYNJ2, CDH19, SRPK1, DCTN4, NR2E1, XIAP, PPP3R1, PPM1F, TRAF6, SPTLC3, URB2, HECTD4, ELF1, CACNG8, COL4A3, TNKS2, SH3GL2, BMP2K, DUSP19, AHR, FOXP1, PROX1, ABTB2, BMPR1A, POLR2D, PDLIM5, MDFIC, POLR3E, COX6B1, DYNLL2, PTPRG, CMKLR1, NALCN, NRAS, TM7SF3, ATP9B, AKR1C4, MRPL34, SCUBE3, B2M, CD2AP, ERCC6, TRIM32, POLR1F, TAB3, EID2B, TGFBR2, STAG2, SDIM1, MEF2A, PRLR, DHX36, RAPGEF2, MCMBP, NUP35, NR4A2, AIFM1, SLU7, ATXN1, PHKG2, IDE, RGS4, CAMK2G, LMAN1, HS2ST1, TBX20, WASF2, IFT70A, HEY1, DICER1, IFIT2, ANO6, TLR3, CHAF1B, SULF2, RHCG, POU2F2, EID2, SRSF12, BCLAF1, SUMO3, TENT4A, PDGFC, CDH18, HMBOX1, CD177, ORMDL2, TIMM17A, POLR1B, WNT16, ELOVL6, MAPK1, ATP10A, SMCR8, RAB40A, MAPK14, YY1, PER3, SSH1, EPHB1, PLG, UBE3A, F5, MEIS1, CHM, HAS2, RAD21, ACSM2B, RCL1, ADAM17, ACKR3, STK38L, IGF2BP2, S1PR1, RAB22A, LLGL1, KNTC1, CDK6, ERGIC2, ZDHHC14, STXBP5, NR5A2, ERBB3, B3GALT5, RAB3GAP2, CXCL13, VCAN, TSC1, ESRP2, KLHL24, AIG1, BICD1, DLC1, ZNF605, NEK1, SNRPE, GOSR1, SMARCAD1, POLR2F, PPARGC1A, BCL2, ORMDL1, PRPF40A, KPNB1, FKTN, ZNF304, RAB33B, LSAMP, GSPT1, SLC5A1, HCN1, CCNO, SIX6, CYP1B1, CLK4, BMP4, NPAP1, PRSS21, SEMA3E, NTAQ1, GDF5, CTSO, CLU, LRP6, CLASP2, SLC8A1, MAP3K5, CRHBP, ATRX, LRRC4C, PNRC2, TRIM24, BLOC1S2, PIAS2, MECP2, HMGB1, RAE1, PIK3CG, SLITRK1, STK10, SLCO1B3, RUNX1, FOLH1, ASB11, ACVR2A, CTRC, ATP2C1, TBK1, MRPL13, ABCB11, CYP4F12, PM20D2, PHF8, GLIPR1, SLC4A4, GPM6B, DHX33, DNER, DNM3, UBE2K, HPRT1, CORO1C, MTMR9, SNRPD3, TARBP2, SFRP2, IFNG, RAB44, UTP25, SOX11, PVR, SGMS2, CHERP, PFN2, KCNN3, IPO7, YWHAG, TNRC6B, CCNC, TRIM27, FER, IL16, MTMR7, OPTN, SLIT3, KSR2, DDX19B, NPHP3, TBCK, RPL7, SLC11A2, PRDX3, OPHN1, GRIN2B, DEPTOR, TNFSF4, CRIPTO, RREB1, CAND1, RAB10, CD46, PDS5A, SEC62, NF1, AGTR2, PEX13, GRHL2, PI4K2A, RASAL2, PREX2, HAVCR2, EFEMP1, TNFAIP3, MRPL48, TTBK2, RAD54B, SCN7A, MYD88, POLK, MYLK, CALM1, TMED2, CCNB2, PHACTR4, NAPEPLD, ANTXR1, INHBA, FNBP1L, NKAP, FBN1, GLRX2, BMP5, CLSTN1, ARSB, MFF, TRAF1, RPS24, NEDD4L, BRD7, NAIP, TPR, UBE3B, LPXN, CPEB3, UBASH3B, AQP2, CLPX, ANXA7, GNS, NR3C1, AKAP6, EIF4E, SLC6A1, EGFR, FLNB, USP8, ABCC9, DSTYK, CDH8, SLITRK6, AGPAT4, TADA2A, HIPK3, ACTR3, FGF2, CADM2, SUPT4H1, IL5RA, NAIF1, C5AR2, ACP6, BTRC, GLS, PAFAH1B1, RNF213, TNFRSF14, CDH11, ATP2B4, FRMPD4, LOXL2, MTDH, ATP2B2, PIAS1, SIX4, ING1, P2RX7, NIPBL, TSN, TAPBP, WDR77, BRCA1, LMOD2, CD44, FAS, RAP2B, CHEK1, RAD9B, GRHL1, DACT1, BCAS2, COX20, MCM3AP, CSTF2T, ATIC, MRPL3, TFPI, SLC38A4, ZNF675, AFF4, CPNE3, APC, SORL1, CD36, VPS53, DNAJB9, WNK3, MEX3B, DLL1, RORA, NUP43, SHANK2, GRM1, IFNW1, ADAMTS3, HMGA2, PUM2, ARPP19, LGR4, NDP, HIF1A, UGGT1, NRCAM, EYA4, IL33, MAGOHB, HSD11B1, LONRF2, SLC12A1, HAUS2, ASF1A, TRDN, PIKFYVE, MAPK13, WBP11, MRPS30, CNTN4, F2, SYT9, THOC2, RND3, THBS4, WDR35, NMUR2, PLXNA3, HOXA5, VPS37B, CCN2, TP63, SPATA6, EPM2AIP1, MT-ATP8, TPPP, TGFB2, SLC25A16, GPC6, LRRC8B, GNL3L, MYC, WEE1, TRA2B, ATP5MC1, GJA1, ROBO1, SCAI, C2CD4A, TRIM11, CAPN2, ELP4, RUNX2, CALM3, MYSM1, AGR2, ANK3, CXCL5, PKD2, ANKH, WIPI2, TOR1AIP1, EPHB4, ALKBH7, PTPN2, CTSS, TBC1D2B, LPIN1, PSMC4, RGCC, HTR2C, PTPN22, RGS2, TBC1D9, ATP1A2, TIRAP, ALKBH1, KIF5B, TRERF1, TMEM165, ATG5, PIK3C3, SGCD, CREB1, MLF1, PBLD, SOCS4, RPS6KA5, TP53BP2, LTF, TRIM38, LIG4, ACAP2, DCUN1D1, SIPA1L1, FGF9, HIGD1A

Column: 9426204.f12.xlsx-A_Biological_Process-Unnamed_13
Caption: Supplementary Table 3: sequences of primers used for RT-qPCR  Click here for additional data file
Genes (519): EPHB3, SIX1, ATP10A, CD47, RIPK1, PHKG2, ANTXR1, RPL37A, RORB, TARDBP, THAP1, TRIM32, PAFAH1B1, ABCB11, SPIRE1, CORO1C, CYP26B1, PUM2, EXT2, PPM1F, ZDHHC15, APC, GLIPR2, UBASH3B, SLC41A1, KIF5C, SLC38A2, IFNE, LMOD2, DISC1, POLR3G, H2BC21, SPTLC3, FBXO45, CACNG8, FBXO11, AP2B1, AMIGO2, OAZ1, GJA1, ATP2B1, CPEB3, FER, CTSS, ALX1, CYB5R4, RAB33B, AP1AR, CCN1, FAM110C, SPOCK3, MAPK1, TAB1, LTF, PIK3CG, S1PR1, GJB2, AZIN1, FLRT3, LRP6, ALKBH8, PHOX2B, RNF152, CBR4, HRNR, TUBB2B, CPEB4, EXPH5, GNAQ, ZNF830, TTBK2, SPOP, BAMBI, TSC1, BAG2, CUL4A, COL4A3, ZNF608, FBN1, CLPX, NCBP2, PSMC4, BRAP, ZKSCAN4, FGF10, VCL, GABRA3, GPBP1, MAP3K5, MYD88, SSH1, TAS2R13, CNOT6, COBL, XPO4, EPM2AIP1, EID2, ACSM2B, GCNT2, TMED5, AGTR2, RAB27A, MT-ATP6, TMEM165, TNRC6A, ITGAV, NUP35, NUP93, COX6B1, RHOH, ALOX15, CENPF, SART3, MFF, DGKI, SLC22A9, SH3GL2, MRPS30, SULF2, NUGGC, PIK3C3, SORL1, HS6ST2, ZNF148, RBL1, STAMBP, RAD54B, MTDH, AKAP6, PRKAR1A, TRAF6, MYO3B, NAIP, SLC9B2, WDR75, CALM3, TAB3, CXCL13, BMPR1A, CALM1, TPR, TNFSF8, PDZD11, MRPL48, FOXP1, BCL2L11, ITGB8, UBXN7, CPD, EFEMP1, WASF3, FZD3, LRRC66, NT5C2, TAOK3, PDS5A, IFIT1, MET, MGLL, PKD2, MBIP, SLC17A2, RUNX1, COPS2, TEK, GDF5, DLL1, SLC1A1, CLASP2, TFPI, IL1RAPL1, EGFR, MT1A, TAOK1, ALX4, TRIM27, DYNLL2, CCN2, BTRC, DNAJC10, KCNN3, SOX1, THOC2, AKT3, MYSM1, CD177, IFNG, ESRP1, PPP1CB, PTPN22, KIF3A, TLR3, HMGB1, MAP3K7, CDH8, RGS4, SMARCA2, GLI3, MFN2, ADAMTS5, PRLR, RAPGEF2, MAF, CHD1, BMP4, AMACR, ALKBH7, SNRPD3, RAB23, MYLK4, GRIN2B, RGS2, HIPK1, FIGNL1, FAS, AIMP1, GNAI1, ESR1, ZDHHC21, PIEZO2, KRAS, BMP5, RORA, TOPBP1, KPNB1, ZC3H11A, C2CD4A, RPL7, NR3C1, STX2, GPC6, NABP1, DEPTOR, YWHAZ, IKZF2, KCNB1, PSEN1, BET1, MADCAM1, CXCL5, BMPER, FGF9, FAP, POLR3F, TSHR, CDK6, TNFSF4, NUDT21, KLK3, SNX2, NAMPT, PIK3C2A, SCN2A, NUP43, FGF2, EIF4E, HLA-DPB1, NEK10, ATP1B4, SCN1A, HIF1A, ZNF423, MAGOHB, NHLRC3, NEK1, DSTYK, SLC4A4, MAPK14, CACNB2, MYH10, PLG, RPS6KA3, FPR2, TRIM5, ZKSCAN3, BNIP3, SLC11A2, SF3B1, CLU, RGS5, SLC6A1, SPCS2, SMYD2, ACVR1C, CYP39A1, CRYZ, ANO6, SOX11, RNF111, TRA2B, ENPP1, SRPK1, TMED2, BIRC3, XIAP, AASDHPPT, SIPA1L1, POLR2D, WDR6, CD36, OPHN1, ABCG2, VPS4A, CNOT7, DLC1, WNK3, TBK1, ELP2, ACVR2A, AICDA, DSEL, HSD11B1, PRSS21, ELK3, CDH11, TRPS1, CLDN1, RPS6KA5, MLLT3, ASF1A, MRPL42, RNF141, ERP44, MT-ATP8, MDM4, P2RX7, RAB44, GSPT1, SLC8A1, MGAT5, HNMT, ATP9B, B3GALT6, GTF2H5, CAMKK2, CCNC, ZNF609, CCR7, SNX6, MECP2, TBC1D2B, RAB10, AKAP11, PEAK1, AAK1, PRKD1, CYP4F12, RCHY1, DPYSL3, TSLP, SRSF3, CDH7, RGCC, DCAF4, PTPN2, IDE, NME1, TBC1D23, PBLD, CMKLR1, NFATC2IP, HIF1AN, ADAM17, TLR8, SYT9, STS, PIGX, SLMAP, ADAMTS3, SENP6, MSL3, SLCO1A2, TP63, MMP19, GOSR1, KAT2B, MAPK13, SFRP2, FNBP1L, RPL9, EPHB1, HIPK3, ARPC2, MAP3K1, CASP10, MCPH1, ELOVL6, POLR3E, HEYL, IL23A, ERBB3, ZIC2, TRIM11, NUP37, RAB5A, SLIT3, DSG1, FNIP2, AIFM1, ING5, ARHGAP12, TAPBP, BIRC5, WIPI2, ATOX1, ZFP36L2, PGK1, DDX19B, FLRT2, FOXO1, PKHD1, ROBO1, NR2E1, ATG3, INHBA, ALG10B, PIK3CB, NPAP1, MYC, HSP90B1, DACT1, GRM1, ZFP36, NR4A2, DDI2, TRIM37, IFIT2, RBBP8, DDX17, TBL1XR1, CPNE3, MALSU1, PPM1A, ERCC6, UBE2N, RAB11FIP2, SLC5A3, TIRAP, BIRC2, DUSP18, GLRX2, AIG1, STK24, TRIM2, TGFBR2, ATG5, RASA4, TGFB2, B2M, AKAP13, SGMS2, MAP2K6, CHMP2B, LARP4, RNF213, ALKBH1, PTPN13, WDR35, PRDX3, PIAS1, BRCA1, CCNB2, MMS22L, RAE1, CYP1B1, TAF1A, ZDHHC2, CD109, TLR6, NALCN, HOXC10, PPARGC1A, GJC1, STXBP5L, GRIP1, PTER, AFF2, HMGN5, TNPO3, ROS1, ORMDL1, TRDN, TRIP11, BDNF, ARHGEF5, KAT6B, CRHBP, RPAP2, TXNL4A, GRHL2, CDH18, BACH1, MITD1, PFN2, CNKSR3, TBC1D30, PSMD1, IWS1, YY1, IFNW1, IKZF1, FRS2, PDZD8, SMCR8, HEBP2, CYP4F11, NCR3LG1, PROX1, SIX4, ORC6, F2, LLGL1, MYO18A, SMARCAD1, TDG, MRPL34, RUNX2, EPHB4, THBS4

Column: 9426204.f12.xlsx-A_Biological_Process-Unnamed_14
Caption: Supplementary Table 3: sequences of primers used for RT-qPCR  Click here for additional data file
Genes (470): ZNF675, BMP5, USP8, ATOX1, MAGOHB, RHCG, SLC1A1, STK24, MAPK1, KIF1C, RAB6A, DSEL, BIRC5, NUP37, TARBP2, CAPN7, TRA2B, AKAP13, SORL1, MARK1, CEP43, BAMBI, TNRC6B, NUDT21, INTS7, ING1, MYO18A, WBP11, PNRC2, MAPK9, MKKS, TICAM2, RAB5A, ZNF35, PTPRG, SCN1A, TAPBP, ZFP36L2, AGO3, TSKU, BMPR1A, TUBGCP4, ORC6, KIF3A, BMP2K, MAP3K9, MYEF2, CD46, PHOX2B, PHIP, AAK1, MET, BDKRB2, AGTR2, ARRDC4, RPL28, CRIPTO, ZNF304, UBR1, CAMKK2, PPP6R3, SART3, ZDHHC2, RPS6KA3, PIK3C3, DLC1, COL4A1, UBE2V2, CDH19, NAPEPLD, COL4A3, RIPK1, MT-ATP8, KAT6B, GNG2, CALM1, CCNB2, POLR3G, RPL3L, HIF1A, TFDP2, HEPH, SLC41A1, CTSS, SNX25, RABGEF1, ANK3, TBC1D8B, VSTM5, RPS6KA6, INSR, IER5, APC, TMEM14B, FUT6, RGS2, SCN3A, ORMDL2, MYSM1, DHX33, UBE2A, UBE2D1, RNF144A, ITGB8, IL23A, B2M, SLC36A2, CD36, HS2ST1, RPS6KA5, RAE1, DNER, STRIP1, PPM1A, LTF, AHR, HLA-DPB1, TRIM32, PIK3CB, SPIC, ESRP1, MAPK14, NUDT3, MKLN1, PPIA, TRPS1, CTH, GPM6B, N4BP1, VTI1B, CYP26B1, ALPK3, TTBK2, ST3GAL6, BICD2, SH3RF1, CD44, CYP4F12, PEX13, ATF3, NUP43, SLC16A14, POLR2F, ANLN, DNAJC13, ADAMTS3, PABPC1, ROBO1, AGR2, MGLL, KSR2, DENR, GABRR2, CNOT7, ABI2, TBC1D5, ETF1, SRPK1, FLRT3, TNFRSF14, PLXNA3, SIK1, SCUBE1, DDHD1, CCR7, SIPA1L1, KCNJ2, SOX1, NR1D2, FOXP1, NIPBL, CNTN1, CSN1S1, MRPS30, CAMK2G, PKHD1, NALCN, TGFBR2, GRM1, FBXW2, PIAS1, SLC38A4, YY1, PDZD8, ALDH1A2, HMGN5, PRKD1, TMX3, GRB10, TRIM22, ZFP36, GLIPR1, UBE2R2, CTSO, SUMO3, FAM110C, TAX1BP1, HNMT, MTF2, EDNRA, CILK1, SARNP, MTMR7, MRPL34, BCL6B, TNFSF4, TAF1D, PPARGC1A, FGF9, UBQLN1, DHX36, CDH7, TIRAP, SAMSN1, SLC39A6, DLL1, GTF2H5, ACVR1, INHBA, PSEN1, ENPP1, GXYLT2, CYP4F11, ANO6, SIN3B, AGO1, PHKG2, NEDD9, SOS1, RORB, ARHGEF5, BMP4, LSM11, NPAP1, EGFR, WEE1, ZNF45, ASF1A, PLN, CYP39A1, ASPN, MYD88, SLC22A9, GPC5, MADCAM1, DICER1, PDLIM5, SLITRK1, WIPI2, GJA1, AKT3, H2BC21, PSMD1, CHEK1, NAIP, SH3RF2, IDE, SRGAP2, EPHB1, NRAS, TMED5, DPYSL3, ING5, SMARCAD1, MAPK13, PITPNC1, UBASH3B, UFL1, TLR8, TTC21B, EPHB3, ITGAV, PIK3C2A, ZC3H11A, FER, IGF2BP1, SLC25A26, TEAD1, NPHP3, C5AR1, LRP6, YBX3, GNAI1, NUGGC, F2, CYP1B1, CD226, ESR1, MAP3K7, RBBP8, RAB10, NR4A1, HEY1, SP3, PPM1F, TFAP2A, DZIP3, FRZB, CACNG8, RPL9, NR4A2, STON2, SLC8A1, FPR2, TRDN, STAM, KAT6A, GLI3, PKD2, CLASP2, AIFM1, TLL2, IFIT2, BCL2, TOR1AIP1, ATG5, TPR, HMGA2, AZIN1, PPP1CC, IER3IP1, RAD21, ROR2, TBK1, DACT1, TBC1D30, SFRP2, MRPL13, TAOK1, WASF3, ADAM17, ATOH8, NRCAM, P2RY1, TRIM38, PIK3CG, FGF10, RASA4, IFNE, HECW1, BTRC, STK10, SH3GL2, AGPAT4, CD2AP, HRNR, ITGA6, POLR3F, NEDD1, TAB1, DAP, CNTN4, DAND5, PPP1R12B, PKIA, BIRC2, BCAS2, FLRT2, MRPL2, VCAN, MBNL3, TOPBP1, MYC, CLU, HOXA5, SLIT3, CRY1, PTPN2, SLC26A7, SOD2, SPTSSA, P2RX7, KRAS, RAB33B, AFF4, RCL1, ANG, MMS22L, CACNB2, PVR, HAS2, KIF5C, CPD, NEK1, ALDH1A3, PDE12, CMKLR1, SULF2, HMGB1, HSP90B1, RTF1, STXBP5, KPNB1, KCNMB1, RNF152, MEF2A, TNIK, CDH8, IDS, PAFAH1B1, CHN1, SOX6, TP63, MTDH, MECP2, DEPTOR, IFNW1, CPEB4, COL10A1, BRCA1, HECTD4, RAB27B, RPL7, NKAP, RBL1, ZIC1, KCTD21, RBBP4, BACH1, OPHN1, JUNB, IPO7, PTGS1, GTF2F2, TSPAN14, RGCC, SPRY1, RNF111, USP44, MED13, DNA2, SFPQ, SENP1, PDGFC, WASF2, NUP62CL, RRAGD, SAMD4A, RAPGEF2, HAVCR2, ATP2A2, LOXL2, TNKS2, MAP3K5, SGMS2, GCNT2, NEDD4L, PPP4R2, RCHY1, MAP3K2, BAG4, CLPX, SYNCRIP, ACER3, PTPN13, ZIC2, POLR2D, ATP2C1, MITD1, PIKFYVE, BMPER, FOXO1, CORO1C, GRID1, YWHAZ, AIMP1, PSMC4, NFIA, HERC4, SRSF10

Column: 9426204.f12.xlsx-A_Biological_Process-Unnamed_15
Caption: Supplementary Table 3: sequences of primers used for RT-qPCR  Click here for additional data file
Genes (423): TBK1, KIF5B, TEX2, PRKD1, NRIP1, HNRNPA1, STX7, TPR, STK38L, PRKG1, THAP9, KIF11, ROR1, NF1, VPS53, MYOZ3, BAG4, MYC, POC1B, FPR2, SOX5, PGK1, CLPX, IPCEF1, SOCS4, RAB44, ATXN1, DSTYK, GPC4, SRPK1, SLIT3, NR4A1, CPNE3, TGFB2, PKHD1, CCBE1, CCN1, F2, MYLK, FZD5, LTF, PSMD1, PSMC4, BICD2, ARHGAP32, TIMP2, HECTD4, NUDT4, TAX1BP1, RAPGEF2, RPS6KA3, KCNJ2, MET, PLAGL1, MBIP, RNF111, RPL28, POLR2F, IL1RAPL1, PDZD8, POLR3A, CDH7, DHX36, MAP7, EPHB3, PRDX3, ZC3H11A, LMAN1, BNIP3L, SPTBN2, TAPBP, EDN1, ZDHHC14, PROX1, DSEL, CASP10, UQCC2, AGGF1, METTL14, MGLL, SOX1, DDI2, FGF9, MRPL13, NOX5, TRDN, TMED3, TOPBP1, HCN1, SFPQ, IL23A, RAB40A, CPE, PHACTR4, SLC25A4, RDH10, AGO1, MAPK14, NUP35, SCN7A, TBCK, SNRPD3, UBE2N, IFT74, CHEK1, TBC1D30, INPP5E, FGF12, DAAM1, EOMES, GM2A, B3GALT5, PUM2, DSE, SIX4, SLC26A9, CLCN3, TDG, ITGAV, TEK, SLC22A9, SRGAP2, HIF1A, ACVR2A, KCNMB2, PCDHAC2, FABP2, TMED2, SLC15A2, SERBP1, ZKSCAN3, GLIPR2, SLFN11, SFRP2, TIRAP, SLC36A4, FAS, GRIN2A, ORC2, PTER, SORL1, MAPK13, OTUD6B, CD109, BCL2, PAQR3, SDK2, NEK1, TPPP, RUNX1, ACVR1C, RREB1, HAP1, RUNX2, BRCA1, KRIT1, TMCC1, COPS2, SMARCAD1, TRAF6, RC3H1, GTF2H5, HTR2C, PHKG2, TNRC6A, NDUFS1, WEE1, PDGFC, CCR7, IFNW1, BMP4, PRND, CMTR2, CRHBP, ITGB8, SFMBT1, WBP11, STAMBP, ARHGAP12, CFL2, UBE2R2, UFL1, PIK3CG, RAD9B, RPP14, CD44, SLITRK3, CD177, TAF1B, CYP2C8, NUP43, RAE1, DISC1, MAP3K5, OLR1, POLR2D, TNPO1, NFATC2IP, RIPK1, PAFAH1B1, DTWD2, SLITRK1, KLF10, VCL, RPS24, CMKLR1, CD226, KIF5C, ZMYM2, CHMP2B, CLU, CERS3, HOXA5, ATP2B2, EDNRA, FNIP2, PI4K2A, HNRNPA0, ERBB3, BMPER, CALM1, AQP2, GJA1, LRP1B, MAPK1, RGS2, SNX25, EGFR, CPEB4, MARK1, CYP1B1, TP63, CXADR, DNAJB9, NEDD1, AASDHPPT, UGGT2, LRRTM4, AAK1, DAP, FAP, CAPN2, UBD, GSPT1, RPL7, MRPL3, B2M, UBE3A, TLR6, ZDHHC2, ACSM2B, GCNT2, UTP25, LY75, CORO1C, CCN2, PBLD, PTPN2, YWHAG, CLSTN1, TTC3, POLR3G, PHIP, MFF, UHMK1, DLC1, IRF8, BIRC5, WDR75, CPEB3, NSF, BICD1, FGG, RNF217, ARHGEF5, TFDP2, SSH2, N4BP1, DACT1, GPC5, CDK6, PAG1, ZNF655, TRPS1, FGF10, RPS6KA5, TSC22D3, LSM11, POLK, SNX4, MAP3K7, ING5, BIRC3, ZNF45, OR5T1, PPP3R1, CXCL13, SMCR8, RAB2A, SLC8A1, MCM3AP, EIF4E, SPTSSA, ABCB10, AKAP13, CD33, COL4A3, FLRT3, ANG, EPHB1, CALM3, TRIM27, ENPP1, ADAM17, ANO6, RGCC, DNER, TP53BP2, NRXN1, ZIC1, GABPA, BAMBI, ULK1, AMACR, HSP90B1, STK24, TSPAN14, EVA1A, UBASH3B, VTI1B, TSKU, HERC4, ASXL2, USP49, NDUFAB1, SNX6, JUNB, AGPAT4, DDX17, NUP93, NIPBL, RSPO3, PPBP, TIMM17A, SH3GL2, HDAC8, LOXL2, ANP32E, RAB10, SNX11, MAP3K9, ROS1, CRIPTO, TGFBR2, ZNF207, ELP4, FGF2, AGR2, EFEMP1, EIF2S3, TMX4, SLC17A2, MIB1, ANGPTL3, NRAS, RANBP3, STX2, ESR1, DHX33, ANKRD50, PTPRZ1, RPL37A, MDFIC, SERP1, IFNG, CENPF, ARHGEF37, ROBO1, BIRC2, DUSP3, PIAS1, ZNF106, FOXP1, NUDT21, WASF3, SP1, EIF4EBP2, YES1, CD36, TMEM117, IMPACT, TBL1XR1, PABPC1, TRIM24, ARSB, SULT1C4, TRIM22, SRSF10, SPOPL, ATG3, CLDN1, MT1A, IGF2BP1, SARNP, ELK3, ARFGEF1, TAB1, NR3C1, BTRC, SLC9B2, MRPL34, LRP6, DROSHA, IDE, MCTP2, POLR1F, SDIM1, CNST, MSR1, FER, CDH19, OPTN, CDH11

Column: 9426204.f12.xlsx-A_Biological_Process-Unnamed_16
Caption: Supplementary Table 3: sequences of primers used for RT-qPCR  Click here for additional data file
Genes (425): AGO3, FBN1, BNIP3L, MAPK13, IL7R, TGFBR2, TRIM2, GPM6B, DSE, TAB1, PRKCI, GEN1, CLASP2, SERP1, SMARCAD1, IFNG, KCNMB1, HECW1, RAB4A, STK38L, CPSF7, APPL1, LRRTM4, TGFB2, DNAJC10, DCP2, SARNP, NDP, HLA-DPB1, MDM4, RFFL, ATP11B, PCDHA7, SDIM1, ESRP2, RAB2A, CRY1, APC, H2BC9, ROS1, ARHGEF5, CLU, DLG2, BAMBI, LSM11, PCDHB16, RIPK1, LTB, EPHB3, AMACR, RAB30, TMED2, HOXA9, FOXP1, BCAS2, SNX6, CD33, BDKRB2, TRPC3, TFDP1, PDK3, TBL1XR1, CDK6, TRIM5, RAB33B, CCR7, RAD9B, DISC1, ZFP36, MYOZ2, GPC6, RABGAP1L, QRSL1, SURF4, SACK1B, TRIM24, SIX4, RAB5A, EXPH5, SPTBN2, RPP14, PPARGC1A, MYOG, USP49, SH3GLB1, TBC1D1, ERBB3, POLR3G, CPNE3, ATP2B2, PPP4R2, EPHB4, SHANK2, TAPBP, ENPP1, KIAA1586, MME, DPYSL3, CD109, EEF1A1, SSX2IP, MRPL3, TLR3, BBS7, PITX1, ACOX1, HAS2, CLCN5, HIF1AN, NRCAM, MICAL2, TRPM7, HNMT, CD36, RNF213, TEK, MYC, ADAMTS5, DACT1, VTI1B, MT1A, MAPK1, NALCN, ORC2, MTSS1, CHN1, RPL7, DAZL, CLCN3, SFRP2, SRSF10, BTRC, CBR4, CEP43, RPS6KA5, RPS24, UBD, MAP3K5, FLRT2, BMP4, HEY1, PTDSS1, MYL1, IGF2BP2, ASB5, BARD1, JUNB, AKT3, PSMD1, CDH18, IRF6, PLA2G2D, MET, MFN2, TMED3, FDX1, ITGAV, RYK, SPTSSA, SLITRK3, ALDH5A1, GLIPR2, PTPN2, ROBO1, DHX33, GSTK1, IER3IP1, BRCA1, SPRY3, PDGFC, NUGGC, NR3C1, CAMKK2, DNAJC19, TSPAN12, NEURL1B, EYA1, IGF2BP1, CNKSR3, RNF217, SEMA6A, RUNX2, SLITRK6, TNKS2, PAFAH1B2, BRD7, NEK1, MCU, HNRNPA1, KPNB1, KIF3A, SCN1A, HOXA5, NR2C2, BMP5, AGR2, EIF2AK2, RBM20, PPP3R1, TAB3, FGF9, PLA2G12A, TMCO1, POLR1F, ATG5, TPR, LRP6, SRSF2, ARSB, PGK1, TRDN, KRAS, FRZB, FER, CHMP2B, MUSK, ANK3, RPL28, ZNF609, KCNH5, NFAM1, KAT2B, PIK3C3, DLC1, ZC3H15, ARHGAP20, ZDHHC14, TMEM165, PIK3CG, METTL14, TJP1, IFIT1, SOX6, SOS1, WSB1, MYD88, LOXL2, RAE1, CPD, NUP35, CYSLTR1, TENT2, FRS2, PKD2, PREX2, ACVR1, NAMPT, NR4A1, LMOD2, IL23A, ABCA10, PAFAH1B1, TIMP2, BCL2L11, PSMC4, ROR1, UGGT2, CD302, RAB37, UFL1, SCN7A, NIPA2, FNBP1L, HOXB2, DSG1, NSF, TRIM22, PHLDB2, SMAD2, CD177, CLDN1, SRGAP2, TRIM32, RBBP8, SNRPD1, SORL1, SFMBT1, TRIM27, MAP3K1, SLC38A9, SLC25A4, EID2, ADAM17, WDR6, ZNF605, ZNF675, GLS, POLR3K, NCBP2, OR5T1, TFAP2A, MYO18A, HLA-DQB1, TRPM3, MAP2K6, ARRDC4, UBQLN1, PLXNA3, WEE1, TNFSF4, BMPR1A, RNF44, PPIA, FRK, SP1, SMARCA2, TP63, ZNF655, HCN1, ATP1A2, TLR6, RRAGD, CD44, ANXA7, STAMBP, MYH10, GRK4, ZDHHC15, POLR2D, ZFP30, PCDHAC1, KRIT1, OPTN, PLN, MAPK9, SLC39A6, EGFR, STK24, EIF3H, CNTN1, ZNF281, IFNAR1, BIRC2, ANGPTL3, CALM1, FGF2, RAB40A, SPOP, HAP1, CAPN2, UBE2N, TOX3, TEAD2, CD180, BDNF, ALOX5AP, ALKBH1, TRHDE, FUT6, GRB10, NUP37, DAND5, NF1, CRIPTO, SNX25, ZIC2, CYP1B1, CYP26B1, CAMK2G, SNRPD3, NIPBL, SRRM4, TBK1, TLR8, ZNF304, BCL2, MITD1, GABRR2, ZC3H11A, B2M, HNRNPA0, HMGN5, TRIM44, SIN3B, SIPA1L1, CHEK1, HAVCR2, CPEB2, PRDX2, PPM1D, CASP10, CCL20, EDN1, TFPI, MRPL42, CXCR4, CD226, GLIPR1, GCNT2, RND2, CD46, TAF1A, ARNT2, NPHP3, RGCC, HIF1A, POLR2F, GPC4, CD9, EPHB1, SHPRH, TOPBP1, HPRT1, TSC22D3, COL4A3, AASDHPPT, ULK1, UGGT1, APAF1, RPS6KA3, SH3BP5, ST3GAL6, RPS6KA6, MLLT3, APOOL, PRDX3, TAF1B, FZD3, SNX4, AZIN1, GRM1, CRHBP, RC3H1, MAP3K7, KSR2
